Paper: PMC12745853
Gene lists read by software from the paper's tables and supplementary files (Rummagene). Names were converted to human gene symbols, whatever the organism studied; row order is not kept.

Column: MEC-35-e70218-s007.xlsx-Top_FST_Windows-Gene
Genes (96): AAGAB ABTB3 ADAR ALOX12B ALOX15B ALOXE3 ARHGEF4 ATAD3A BPTF CADPS CAPRIN2 CCNB1 CD7 CDC42BPB CLCN7 CMTR1 COPS5 DDI1 DDI2 DDX19A DDX19B DIAPH3 DIP2A DIP2C DNAJC5 DTNBP1 EHBP1 ESRP1 ESRP2 FBXO22 FNDC10 FNDC7 FYN GMEB2 GNB1 HELZ HSF5 IFNAR1 IFT140 IMP4 IPO8 ITSN1 KATNA1 KATNAL1 KCTD17 KCTD5 KDM2B KMT2C LCK LDHAL6B LEUTX MORC3 MTMR14 MTMR3 MTMR4 NADK OTUD7B PDPR PEX14 PPP1CA PPP1CB PRMT7 PSMF1 PUM2 RABGAP1 RAD9A RPRD1A RPRD1B RTEL1 SCAF8 SLC7A11 SLC7A6 SLC8A2 SLC8A3 SPEN SPG7 SSU72 STMN1 STMN2 STMN3 TADA3 TANGO6 TBC1D10C TMEM204 TMEM240 TNFRSF18 TNFRSF4 TTLL10 UBAP2L VWA1 WDR45B XPO5 YES1 ZBTB46 ZCCHC10 ZNF280D

Column: MEC-35-e70218-s007.xlsx-Chr3_Fusion-Gene
Genes (101): ABCA3 ADCY9 AMDHD2 AMER3 ANKS3 ARHGEF4 ATP6V0C BAIAP3 BICDL2 BRICD5 CACNA1G CASKIN1 CCDC154 CCNF CDIP1 CLCN7 CLDN6 CRAMP1 CYFIP1 DNAJA3 DNASE1 E4F1 ECI1 ELOB EME2 FAHD1 FLYWCH1 FLYWCH2 GFER GLIS2 GLYR1 GNPTG GREP1 GTSE1 HAGH HMOX2 HS3ST6 IFT140 IFT38 IGFALS IL32 IMP4 KCTD17 KREMEN2 LGSN MAPK8IP3 MEFV MEIOB MGRN1 MMP25 NAA60 NDUFB10 NHERF2 NIPA1 NLRC3 NMRAL1 NTHL1 NTN3 NTPCR OCA2 OR2C1 PAQR4 PKD1 PPL PRSS21 PRSS22 PRSS27 PRSS33 PTPN18 RAB26 RNF151 RNPS1 ROGDI RPL3L SLX4 SNX17 SRL SRRM2 SYNGR1 TBC1D24 TELO2 TFAP4 TIGD7 TPSB2 TRAF7 TRAP1 TSC2 TUBGCP5 UBE2I UBN1 UNK VMA22 ZG16B ZNF174 ZNF200 ZNF205 ZNF263 ZNF500 ZNF598 ZNF75A ZSCAN10

Column: MEC-35-e70218-s007.xlsx-Chr6_Fusion-Gene
Genes (12): APELA CCNA2 CHCHD3 EIF4B EXOSC9 LYRM7 MARCHF1 NAF1 NPY5R RPS4Y1 TKTL2 TMA16

Column: MEC-35-e70218-s007.xlsx-Chr17_Fusion-Gene
Genes (32): AARS1 ADAT1 BCAR1 CFDP1 CHST6 COG4 DDX19A DDX19B EXOSC6 FA2H FCSK GABARAPL2 HNRNPA1 IL34 KARS1 LDHD MLKL MTSS1 MTSS2 PDPR RBM4B RFWD3 SF3B3 ST3GAL2 TERF2IP TMEM170A TMEM231 VAC14 WDR59 ZFAND3 ZFP1 ZNRF1
